Paper: PMC12713431
Source: Rummagene, which extracts columns of genes from supplementary tables. Genes are given as human symbols even where the study used another organism, and not in the table's order.

Column: ao5c06987.nxml-2-marker
Genes (10): CLDN3 EFNA1 GLO1 H1-2 KRT14 MRC1 PLOD2 PODXL SRGN TSPAN1
